Paper: PMC8651660
Gene lists read by software from the paper's tables and supplementary files (Rummagene). Names were converted to human gene symbols, whatever the organism studied; row order is not kept.

Column: 41598_2021_Article_2923.nxml--Gene_symbol
Caption: GSD, XGC patients used as controls, led to the identification of a total of **2**  Representative list of plasma-derived EV proteins with altered levels in early and/or advanced stage GBCHPA dataACTG1ANPEPCRPFLNAITGA2BNT5EITGA6ITGB1MMEPKMSAA1SAA4CFL1ALPLRAP1BDPP4TFGPFN1
Genes (18): ITGA6, FLNA, TFG, CFL1, DPP4, CRP, SAA4, ANPEP, MME, NT5E, ITGA2B, PFN1, PKM, RAP1B, ITGB1, ACTG1, ALPL, SAA1
